Paper: PMC9800514
Source: Rummagene, which extracts columns of genes from supplementary tables. Genes are given as human symbols even where the study used another organism, and not in the table's order.

Column: fphar-13-1067652.nxml--Drug_target
Caption: that these enzymes may be potential drug targets for inhibiting cancer progression (Figure 2; **Table 2**)  Potential pharmacological targets and related inhibitors targeting fatty acid synthesisSLC25A1 (CIC)ACLYACCACC1FASNSCD1DGAT1DGAT2
Genes (5): DGAT2, FASN, ACLY, DGAT1, SCD
